Paper: PMC3351427
Gene lists read by software from the paper's tables and supplementary files (Rummagene). Names were converted to human gene symbols, whatever the organism studied; row order is not kept.

Column: mv-v18-1083.nxml--Gene_region
Caption: NTG group. However, these SNPs were not significant in our replication sample (Appendix 4). **Table 4**  Evidence for published POAG risk and quantitative trait genesCAV1/CAV2TMCO1SRBD1CDKN2BSIX1ELOVL5ATOH7CDC7/TGFBR3CARD10ZNF469COL5A1AKAP13COL8A2AVGR8
Genes (11): ATOH7, ZNF469, CARD10, SIX1, TMCO1, COL5A1, ELOVL5, COL8A2, AKAP13, CDKN2B, SRBD1
